Paper: PMC7578366
Source: Rummagene, which extracts columns of genes from supplementary tables. Genes are given as human symbols even where the study used another organism, and not in the table's order.

Column: fcell-08-582715.nxml--Gene
Caption: a fast real-time PCR system (ABI Step One Plus). Primer sequences are listed in **Table 1**  Primer sequences for RT-qPCRASH1LNSD1MLL2SETD2KDM5BKDM4AGAPDH
Genes (6): ASH1L KDM4A SETD2 GAPDH NSD1 KDM5B
